Paper: PMC11834591
Source: Rummagene, which extracts columns of genes from supplementary tables. Genes are given as human symbols even where the study used another organism, and not in the table's order.

Column: ACR2-7-e70003.nxml-Table_1-Protein
Genes (9): TGFB1 ADA2 ATAD3A STAT4 XIAP NFAT5 ELF4 NOD2 RIPK1
